Source: Rummagene, which extracts columns of genes from supplementary tables. Genes are given as human symbols even where the study used another organism, and not in the table's order.

Genes (6): S1PR2, PLPP3, SPNS2, S1PR5, S1PR4, S1PR3
Column: 978-3-319-05879-5_Chapter_3.nxml--Unnamed_0
Caption: as potential treatments for a variety of diseases, particularly inflammatory disorders (Snider et al. 20**1**)  Summary of chemical and genetic tools for studying S1P biologyGenes affecting S1P synthesis, degradation, and transportSphingosine kinase 2S1P LyaseLPP3SPNS2S1P ReceptorsS1P2S1P3S1P4S1P5

Paper: PMC7120161
